Source: Rummagene, which extracts columns of genes from supplementary tables. Genes are given as human symbols even where the study used another organism, and not in the table's order.

Genes (1517): IL17D ARL17A STARD5 BBOF1 ATP2C1 CAMSAP1 GRK4 INIP RICTOR OSBPL1A BMP2K FDX1 C1orf115 ZNF587 PDE4DIP MAD2L1 GOLGA8B SRSF2 FAM110B DENND1A SMG1 COX20 RNF157 FAM13B COA8 RSRC1 COX18 PGAP6 CDH13 STOX2 ARL4A ACBD7 EIF4E2 WASL PMS2 AHR MARCHF6 LNPK CGGBP1 ZNF443 KIDINS220 CCDC82 ZNF420 CCDC122 ACTA2 C17orf75 KCTD12 IRGQ GABBR2 NPIPA5 FRG1 TMX4 DDX6 CD276 DMXL1 PPP2R2A SCN3A CCDC14 CAND2 ARL5B BRD9 ADGRL3 PIGX DPY19L1 ZYG11B SHISA9 ERBB4 MFSD11 LAMTOR3 NUCKS1 TMT1A TERF1 MBNL2 TRA2A MDGA2 NKAIN2 RIMS2 ZNF91 ERI2 BCL2L2-PABPN1 MIGA2 CELF1 IRF2BPL PPP2R2B CEP72 RASSF4 CD59 RPS20 C2orf72 DLST ISLR2 FAM163B FMO5 TSPAN9 UNC5C EPN2 C5orf63 SLC25A51 VPS13A AKR7L LONP2 MYO3B LRP1B ABHD14A-ACY1 CACNA1B PEX5L ITSN2 ZNF419 GIPC1 RBAK TBCEL FAM193B ARFGEF3 TMBIM4 PCCB SYNJ2BP-COX16 ATRNL1 DPP6 SPRED1 LARP4B PLXNB1 C3orf62 IPO5 RRAS2 CALU MPHOSPH8 ZNF493 ZNF483 HEXIM1 CDK11A GRIK2 ZNF611 ELAVL4 CD68 LUC7L2 TMEM248 ZC3H6 RPRD1A APPL2 CEP170B LIPA STUM ZMYND8 STX6 NEDD4L TULP4 ETNK1 SYT15 PPP4R2 PDPK1 LDLRAD4 BTBD9 PLEKHA5 GPM6A LRRC37B SNN NEK4 HADHB CERS4 CAND1 CERS6 WBP4 PPP3CA TLCD4 PTPRS PINK1 EEF1AKMT2 ZNF585B SNAP23 SPATA31G1 STK35 FAM185A RALBP1 SMARCA5 ETFB BLCAP KCNT1 DPP10 NPIPB13 PHF21A ZSCAN30 ZNF708 EIF2AK2 FBXL2 GAREM1 FRA10AC1 OGDH CTNNAL1 GFOD1 GNPNAT1 FLOT2 CTBP2 HNRNPUL1 NUP153 FASTK ALDH6A1 RANBP3 GALNT2 SS18L1 GTF2H2C ZCCHC7 ANKRD6 KLC4 ZNF148 PCDHA5 BMPR2 SRCAP PCDHA9 FNBP1 FLNB PAK2 CKMT1B RBL2 RPL24 MAP3K7 HERC1 NDUFAF4 SEC16A NFE2L3 H2AC6 BIRC6 ZBTB10 RAE1 ADD3 MYT1L WDR17 PCDHA2 PRRC2C CHD2 DIP2C TJP1 OSTC SH3D19 CPEB3 TRIB2 CYFIP2 AVL9 ZNF585A FAHD2B ESR2 NNAT PCDH9 MARK4 DENND5B JOSD1 JCAD VPS13B VPS53 SSR3 SPAG9 RBFOX1 CAMK2B SFMBT2 ARL17B SPARCL1 MKRN1 EIF4E3 TMEM144 PPP1R16B KPNA3 CTNNA3 FSD1L SUDS3 BOK NBPF1 PPP1R42 KPNB1 DONSON RPS16 SELENOT BACE1 THAP12 TATDN2 NDUFC2-KCTD14 UFM1 HIPK2 FKBP3 YES1 SH3PXD2A THY1 DENR SACS CENPK PCSK2 XPOT HECTD2 FAT3 ATP2B1 GOLGA2 STMN3 NKTR HPS4 SOBP FMN1 ASCC3 FMN2 RSL24D1 ARL2BP TATDN3 NXPE3 LITAF LRP6 SNRPN VWA5B2 CHMP4A IPO13 BIN1 OTUD3 TRIM69 TRABD2A LMO4 ZNF324B TCP11L1 CUL7 GIPC2 ZC3H3 NPIPB5 CLSTN1 WASHC1 LRRTM3 ZNF286A CNNM1 DESI1 SYNC ZNF417 CNBP PCDHA10 PLEC CASP8AP2 PABPC4 MAPRE1 MTCL2 NRXN3 KCTD9 KIF21A ACSL6 CAP1 SPEN TYW1 MAPT STRN CEBPZ CNOT7 HIF1AN SYNE2 RAB3GAP2 SMAP2 PSMD12 ATP1A2 CDK8 CWC27 RBM6 CCNI2 CADPS CFAP54 C11orf65 PCYT2 PEF1 RNF24 CYCS CFAP126 PHKG2 KCNIP2 HDLBP TMEM106B GUCY1A2 SLC25A27 RBM23 PHF10 NRG3 LHX2 MAP2K4 PPP1R12B MRPL50 NAV1 DMAC1 SPTLC1 SLC2A11 GTF2F1 MRTFB KIF3B CROCC SDHA NRXN1 TENM4 SDCCAG8 SPRYD7 ZNF721 GYPB TMTC4 IVD GALNT13 SURF4 CTDSPL ULK3 SFXN5 ZNF471 RBMS1 EEF1G NUDT16 FRYL TRAK2 SBNO1 RUNX1T1 TRPM7 SMAD2 PTPN4 KBTBD6 TOMM40 SLC39A5 CXXC5 NFIC CLASP2 PAQR3 RORA BEST1 ABI2 LRRC49 NPC1 GRIA4 FBRSL1 ZNF397 DNAJA2 GATD3 CIAO2B SKP1 PRNP KLC1 RCBTB1 ABHD14A ATM FAM184B GOLM1 THRAP3 MYO18A OTUD4 RFPL1 RNF146 TMEM230 GLS ATMIN SULT1A3 CXADR TPI1 VMA12 PPP3CC TNRC6B SNRNP27 AK4 RRAGD TNPO1 NALF1 MRPS16 AK5 TNFRSF21 APOL4 MXRA7 MORC3 PCDH17 PCDHA4 CDC26 WAC SLC44A1 MYORG MTPAP ADAMTSL3 CKAP5 EEF1D ZNF780A NCOA6 SNX5 VPS4A SURF1 ATP5F1A SAR1A ODF2L GOLGA7B SH3GLB2 TMEM170A OSBPL8 CFLAR CDH22 CABP1 PTPRA SCD SPECC1 RAMAC CPE SLC25A12 RASA1 RAB10 ZNF445 RASA4 ERC2 SELENOH SCLT1 ZFP36L1 KIAA2013 GBP5 ATG10 GTPBP10 SRSF6 GIGYF2 ZNF655 SYT1 ZNF322 PRDM4 QKI KATNAL1 FAM228B MAP3K10 INTS1 BMS1 STK39 MTDH EPB41L1 CCDC24 MIGA1 ACADSB LIMCH1 PCDHA11 ARHGAP32 AHNAK2 TIAM1 CSMD1 A2M ARHGAP21 PTEN CDK13 ANP32A UBXN2B ARF6 CBX1 PCDHA7 MAP4K5 EDEM3 FAM204A TUNAR ANKH SIRPA SMAD9 NBEAL1 SLC8A1 CRTC1 KCTD16 SEMA6D CLN8 GTPBP6 DIP2B SGTB NTRK2 HMGN2 RALYL SUZ12 PTGR1 SETD3 DDX19A FARS2 ADAM23 NUDC MTX1 FAABTP CDS2 RBM7 AGO4 UBC EPHB6 VHL COX4I1 PDE1A CHL1 SMG5 ZNF440 KYAT3 ZNF506 TTLL7 LRRC41 ANKRD36C SPCS3 NCR3LG1 METTL2B EIF2B5 RAB14 RBM14 PDAP1 BTF3L4 SEMA5A N4BP2L2 RING1 MRPS30 TVP23B AIDA NUTM2D PHTF1 ADAR AXDND1 LMAN1 CTNND1 DNAJB14 NSRP1 CTNND2 RAB6B NUP88 LSS UCHL5 POM121 BPTF HNRNPU SV2B FLRT2 ADAM22 ACTB HIRIP3 ZNF248 ANKRD17 CAMK1D SYNJ2 TMEM181 VPS16 MZT2A RPS23 APC2 ZNF219 ZNF875 STX1B GABRB3 LRRTM4 OAZ3 CCNT1 WSB1 DPY19L4 PLEKHA2 GDF11 CIPC DYNC2H1 ACOX1 GSN CADM2 UHRF2 INPP5E TNFAIP1 RPL15 CACNG8 SNAPC3 CDH10 ARHGDIG PPWD1 MTA3 MRFAP1L2 SMPD4 TAGLN2 H1-4 SEC23B ZFP14 MSANTD4 MAN1A2 DOCK3 AKNAD1 NEFM CYRIA CPLANE1 DLGAP1 CCNK HYCC2 AKAP11 YAF2 FBXO15 SEPTIN8 C5orf22 CTNNBIP1 SND1 GCC2 MCM4 VEZF1 SLC4A4 SEMA4D FAM86B1 TPPP ZNF814 CLDN12 NPIPB11 NECAB1 PRR36 ATP6V1A CNTNAP3 THOC5 TVP23C-CDRT4 ISOC2 WIPF3 PDXDC1 NRAS STRAP MYLK TMEM63B FARP1 TLCD4-RWDD3 COMMD4 STAG1 CKMT1A CYP46A1 ZBTB47 NRCAM PEX6 GOLGA3 AKT3 GOLGA8A CBX5 GOLGA8S ANO5 MARCKSL1 EXOC6B DICER1 SSR1 UQCRC2 KALRN PDE8A AGGF1 MZT2B CCPG1 PLGLB1 KIF5A CDH12 IQSEC3 NIT1 PTPRT ZNF280D TCAF1 SMIM14 ELF2 PPP1R14B MPRIP ADGRV1 ATP5MC1 NELL2 ARL6IP4 PEDS1-UBE2V1 HLA-E ANK2 PSPC1 RBM26 PEDS1 PIGH SQSTM1 EIF4EBP2 MICB RFPL2 NSG2 STAT5A PSMA7 PSMB2 CNTNAP3B CRYZ SAV1 CNIH3 H2AZ2 WDR6 IFNAR1 EIF4B MED28 CCDC88A PRXL2A MAP7 FAM13C SLC35E2B KCNJ3 TK2 MYH14 RGS11 RERE UBLCP1 SERINC1 IFT88 KSR1 RBMXL1 GPALPP1 L3MBTL2 TCEA1 SON ZMAT3 NUP98 NICN1 PDIA3 NAP1L1 ANKRD10 ZNF609 MTCH2 ASH1L PLXNB2 CLOCK TRAPPC9 KIF1B PLEKHM3 HOMER2 WNT5B DGCR6 HSD3B1 HDAC3 STAMBPL1 MACF1 BRD3 NKIRAS1 LONRF2 IFT70A FAHD2A TANC2 KIF21B ARPP21 MAPK8IP1 RILPL1 DCUN1D2 HGSNAT CELF4 RPP14 HSD17B1 SPRN CHURC1 FBXL14 TCF4 PRKCI BASP1 STMN1 DDI2 AGAP9 RGPD6 GATAD2B TM9SF1 HDGFL3 PIP4K2A UBE2H CLCC1 DCTN4 JARID2 PPM1F ATP5IF1 NEDD8-MDP1 SEPTIN7 USP5 SLC38A6 RABGEF1 APPBP2 PCLO RBM15 DNAJC5 OVOL2 TF HMGA1 GCSH RSKR COG3 CSNK1G3 ZNF587B CYRIB TMEM45A SLC35A5 PPP1R12A UNC45B C12orf76 SLC9B1 NUS1 BCL2L14 PHC3 SNX1 IGF2R SLC35F5 ZXDC KIAA1328 CLPX METTL6 HAPSTR1 UBAC2 CREBBP PA2G4 NFIB MAGI1 TTC3 HTD2 ZCCHC2 AHNAK MAB21L3 CES2 IFT122 DFFA FBXO34 DNAJC9 LRRC37A2 DUSP8 ZNF701 GRK3 KDM4C SCD5 ATG16L1 MRPS22 ZNF789 DPH7 GLUL CALM1 PNISR TBCCD1 LETM1 RBSN AAMDC UBE2M TOMM20 KCNQ2 CADM3 C1orf146 ZNF638 CNTN1 RBM39 ITSN1 NFASC CRYM CACNA1E RFTN1 DNAJC16 KIAA1143 RAD1 RCN1 CRCP NBPF3 KAZN GCAT C2CD3 SDHAF4 CNTN2 HMGCS1 DRC2 FSIP2 ZNF106 PCDH7 FTH1 CHFR TVP23C SNAP25 KIF3A ZBTB11 RIMS3 ANKRD40 SLC6A17 PGPEP1 FOXG1 DAZAP1 NDRG4 UNC80 ZNF592 NDUFA10 TXNDC12 TNRC6A TRIM61 RGPD5 HCRTR1 NCALD DNM1 SLC39A7 RAB3C NADK2 ZNF141 WASHC2C CCDC136 PCDHA1 NPB CASKIN1 MUL1 FZD3 SPG7 NDUFB5 CACNA1D TMEM167A LIN7C STRC NIPSNAP1 CACNB4 SH3TC2 FAM135A TUBG1 UFD1 MZT1 CNP RYK RPL32 WDPCP SCG3 GPATCH2L APP SRGAP2C BLTP1 ACTN2 KCNC2 MBTD1 RGS7BP ZNF468 MRO ZNF507 TENT2 ATP5MC3 ASPA KHDC1 USP6 INTS4 RABEP1 NSUN5 SORT1 NPIPB4 MNAT1 CCDC6 ITPK1 CXCL9 NOVA1 CNTNAP2 NCAM1 MYO6 DNAJA1 MCFD2 NFIA ZNF710 H2BC4 SCAMP5 SPATA22 CBFA2T2 XKR8 NAB2 PSIP1 CEND1 NUAK1 RASA4B SARM1 PHAX UNC5A MGAT5 CBLN2 ADCYAP1R1 SRP9 PGM2L1 HIPK3 YPEL4 HMBOX1 KCNA1 CREBZF DCUN1D1 DIRAS1 ELF1 SARS2 SLC6A7 GFOD2 SGIP1 MAFG GMPR2 PUM1 PIK3CB MYO1D SESN1 MINK1 MFSD6 DOP1A NPTX1 ETF1 ELFN2 MATR3 RPL37 EXOC3 HLA-B DHFR2 EAF1 TAOK1 TBCB FAM107A MDH2 CPNE3 RNF4 DLG2 PCDHA6 PLEKHG1 ADGRB3 GDI2 C1D SNRPD3 SEPHS1 C19orf12 FLCN KLHL12 FMNL2 SP1 LSAMP C1QL1 CHMP2A CSNK1A1 PLEKHA1 HPCAL4 HSPA4L RAB11FIP4 MED13L SLC9A4 GRM2 LYRM7 CTNNB1 IARS1 ANXA7 UBE2K PVRIG FCF1 HSPA1B SNRNP200 NEDD4 TMEM178A ULK1 TRMT9B BZW1 ABCA5 BRD3OS FTO UGCG CLP1 CDK11B ZMYM4 SCN1B LPXN PLCB1 SMARCA2 TM6SF1 TUBB4B POU6F1 LRRC7 FAXC HIGD1A MBP CPSF6 TMED4 CISD2 FGF14 CRTAC1 UBE2V1 NBPF20 PABPN1 STAT4 SPNS2 TBL1XR1 ETFRF1 GSR SORBS1 CTNNA2 ZDHHC11 DEFB109B PRICKLE2 KIF27 HDDC2 TMEM59 ACSL3 GNAQ DHDDS NFAT5 NEGR1 COMT PDCD7 CCDC126 STAT1 NPIPA1 AMER2 ATG4B ROCK1 GRM7 HYDIN MKLN1 RAPH1 NPTXR PLEKHH1 DUSP7 TGOLN2 ENSA KCNIP4 COPA TPD52L2 PCDHA3 DCLK1 POFUT4 ZNF207 WSCD1 ARMC8 C19orf25 ADGRL1 IL4I1 MRPS10 PNMA2 ABR TRUB2 UNC79 GRIA2 SSBP4 AP1B1 MXD1 RPL36AL R3HDM1 ERCC3 TAPBP AGPAT4 FAM168A DIPK2A GOLM2 TAF1D ARL10 INF2 ATP9B FBXO21 PDE4B SIK3 FSTL4 GGA2 SNTB2 ZNF704 ETFA ANXA2 CLDN11 ZNF254 WDR33 RGPD1 PSAP RIF1 RCC2 ASPHD2 SCGB2B2 PTPRZ1 STAU2 SERF1B FAM220A SPTAN1 ZCCHC14 ZNG1A ID4 COQ10B ANKS1B PKD1 XRN1 CDR2 NPEPPS CELF2 FAM120B KCNH1 GOSR1 GFPT1 SHANK2 EZH1 NFIX NCS1 ATXN2 PEG3 HTT KAT2A ZNF33A TSPAN31 ACADS DUSP3 RBM14-RBM4 CDC42BPA E2F6 ZNF181 ZNF335 LRRC37A PRKRIP1 ME1 EIF4A1 IPO7 ANKRD26 KANSL1 FRY MT2A INO80E OXNAD1 CIAPIN1 FER B4GALT2 WARS2 DACT3 CHTF8 ZNF746 UQCRB FRRS1L NPIPA7 PGAM5 PTMA YIPF4 ZNF28 DST ITPKA POLR1E S100B NBR1 SNX22 NYAP1 LYRM2 ATP8A2 TRIO CD47 HOOK3 KCNH7 SEZ6L2 PAQR6 DCUN1D3 RBM48 CCDC144A MAF ANKRD36B SRGAP2B NABP2 OGFR ZNF783 RPL27 SBF1 DCAF8 DBNL TSGA10 CCNI ATP6V1C1 SORCS1 USP4 TRIM9 NUP50 BAZ1B SLC45A4 REST ZNF84 ACY1 C8orf33 NOTCH2 DPY19L2 SCFD1 CNPPD1 EIF4A2 NEDD8 CACNA1A RTN1 RNF138 ZNF529 ANKRD36 STRADB RALGAPA1 NECTIN1 PARP8 GPC1 ABCC9 LRRC58 YWHAE PHYHIPL RXRB ORC6 ZMIZ2 FAM133B PAICS VSTM2A RBBP4 DMGDH ZNF394 NECAP1 PILRB RPS3A KIAA0930 LGI1 MICOS10 ENTPD1 RRP7A UBE3A ALMS1 PABPC1 TMED10 ITGB6 ZNF584 ABCF1 ZNF785 NDUFC2 NUP62 MIPOL1 ZNF641 HRNR ZSCAN32 TRIM2 FOXO3 CHURC1-FNTB UPF3A PIK3R1 RBBP6 TMX2 ABCB9 RABL2B RWDD4 PGAP1 MTSS2 STAG3 BOD1L1 P4HA3 GCFC2 RBM4 SIRT7 UGT8 TLDC2 ACOT2 CPD IGIP NCAM2 TMSB10 KCNN2 ANKRD13A PYGB PPIA RPL7L1 BLTP2 SEZ6L ICMT SYS1 TTC28 SAMM50 CHORDC1 KCNMA1 BCAT1 MAPK10 AMT YPEL1 CEBPZOS PTPRD CDH2 METTL2A RSL1D1 PAPOLA SUN1 IFIT3 FMC1-LUC7L2 SMARCA4 HERC2 VKORC1L1 SF3A3 GSK3B GPR37 ROBO2 PSPN AAK1 MFN1 SEPTIN4 AMD1 JMY CAMK2D BBS2 MRPL19 AP3S2 TEAD1 OGA MRAS ANKRD30BL ADARB2 EIF4E LRRC37A3 SLC1A2 COPS2 TLK2 FOXP1 UBE2D2 CTTN SLC43A2 COPS5 PTP4A2 R3HDM2 NNT ABHD14B KCNQ1 SAMHD1 ZNRF2 KCNQ5 KCTD7 RYR2 AGBL5 WNK2 ZNF37A TBK1 DARS1 ZNF121 KHDRBS2 PHF14 ZNF140 POLR2E ACOT13 NIPA1 DCAF16 PZP FBXO17 EDIL3 ZIM2 STRBP LMTK2 OPN3 AJAP1 SIL1 GPI SMC3 PTPN18 PPME1 DSEL CALM2 CAMK4 PCDHA8 PARP6 EXOSC6 BLOC1S6 WDR7 PCMTD2 CMSS1 HLA-F MRPL47 ELP2 TXNRD1 LOC124900286 UBXN7 SEL1L HES1 ARF3 LDHB LZIC DAPK3 HAS3 SLAIN1 MRNIP PLCL1
Column: NIHMS1534152-supplement-5.xlsx-ASE_ENSG-ba9_ctl
Caption: control groups providing further confidence in the reproducibility of these results (Fig. 3c and **Supplementary Table 3**)

Genes (1112): HDDC2 KIAA1328 MRPS30 XPOT RANBP3 ZNF419 R3HDM1 RNF157 ID4 CBX5 NECAB1 PDCL SNN MAP3K10 ZBTB11 ASH1L KHDC1 ATM UNC79 NUTM2D TAS2R30 CACNB4 ARHGEF7 LPXN PPP1R14B ZNF37A DCAF6 NCOA6 MYT1L MYLK C19orf25 NABP2 MRPS22 OSTC OXNAD1 COMMD4 TATDN2 ZNF493 S100B SOBP JARID2 CRYM SIL1 YAF2 ENTPD1 DPY19L1 SEPTIN4 SYNE2 MBNL2 CYCS GOSR1 FAHD2B MXI1 CTTN SUDS3 FMNL2 SRP9 KCNA1 CDC42BPA CCDC88A TLDC2 DMGDH EEF2K STAG3 CDH12 NNAT ZNF322 LRRC37B UBC C2orf72 GLUL CASKIN1 GFPT1 SDHAF4 MARCHF6 ARHGAP21 EEF1D SPG7 PPP2R2A ZNF708 ZNRF2 RIF1 ATP5MC3 ZNF33A TNRC6A HSD17B1 GOLGA8S CADM2 TCAF1 FAM193B NAP1L1 PEDS1-UBE2V1 ATP9B STMN1 ZYG11B ANKRD13A SLC35E2B TSPYL1 SEZ6L2 SCD5 SKP1 MKRN1 ADAR WASHC1 SLC39A5 NKIRAS1 ETF1 CHMP4A UBE2D2 ABCF1 LMO4 ACSL6 PDCD7 RPL24 SURF4 PAK2 UNC5A LDLRAD4 RERE DACT3 LRP6 ADGRL3 TENM4 KIF27 CDK11B C3orf62 SLC35F5 SRSF6 YPEL4 WDR33 TTLL7 MIGA1 SGTB GTF2H2C STAMBPL1 FRA10AC1 PTMA TUNAR SAMM50 COPA GRID2 YES1 FTH1 TOMM20 SLC6A7 UPF3A CROCC OSBPL8 PDE1A TSGA10 TMEM63B TMTC4 ZCCHC2 SNRNP27 SETD3 LIN7C HIGD1A SSR3 CPD ZBTB47 TVP23C KCTD12 SLC44A1 CTNNA2 KCNQ2 KCNIP2 SPATA31G1 CNBP TRPM7 PLXNB2 COMT MYO6 AHNAK MINK1 STRBP POLR2E ANK3 RPS3A STK35 CAMK2B ZNF592 HERC1 SPEN STAT5A HYCC2 ZSCAN32 FBXO21 CEBPZOS MACF1 FMO5 LRRC37A2 PHKG2 GGA2 LDHB PPM1F SBF1 PPP1R16B FSTL4 ZNF148 ZNF609 RBBP4 RPL27 ZFP36L1 ACADSB NPTX1 NFIX ZNF141 RBBP6 HIRIP3 RSRC2 CFLAR FRG1 GRIN1 NEIL1 GRIA4 SPNS2 UQCRB SMG1 KSR1 ZCCHC7 DENND1A TRABD2A FAABTP VPS53 CEBPZ ZMYM4 TK2 KCNJ3 MAGI1 CTNNBIP1 KLC1 ZNF587 MFSD11 RSKR ZNF181 MTCH2 DST CEP72 RRAS2 HDGFL3 PPM1B C11orf65 AAMDC DLGAP1 CCDC126 CADPS NFAT5 ZNF417 EAF1 SMIM14 NBPF3 ZNF587B SAMHD1 PHC3 CNTNAP2 IFI6 BLCAP ACTB DNAJC9 LSS IGFBP7 TSC22D1 PPME1 MYO3B SMARCA4 NRXN3 ENSA MXD1 CKMT1B UBE2K ANP32A PEDS1 TUBB4B NADK2 RPL32 MBTD1 PVRIG WASHC2C PRDM4 PHF14 MTCL2 POU6F1 PSMD12 SLC6A17 INIP PARP8 FBXL2 SPCS3 FAM120B AHNAK2 MIPOL1 WARS2 ARB2A SORT1 TNFAIP1 KPNB1 SEZ6L BACE1 FASTK NRAS THOC5 NEK4 RSL1D1 VPS16 TPPP TM9SF1 ATP2B1 SPTLC1 SINHCAF ATP5F1A UBXN4 AIDA SEPTIN8 CAND1 NPIPB5 PPP2R2B SYT15 LAMTOR3 UCHL5 P4HA3 SMPD4 EXOC6B RGPD8 TJP1 DENR DUSP3 STX6 ICMT WNT5B CRTAC1 SCD AAK1 GLS TVP23B PCYT2 APC2 HPCAL4 SCG3 ANKRD36C CADM3 AKNAD1 NBR1 PCMTD2 NFE2L3 ATP1A2 COPS2 SLC39A7 RRAGD FAM107A FUT1 RALYL DNAJC5 AGAP9 INO80E DDX19A SLC9B1 DUSP22 NDRG4 YIPF4 MYO18A MYH14 METTL2A GPC1 FAM133B APOL4 PTP4A2 TBCB DONSON BRD9 ZC3H3 CSNK1A1 RBL2 SON GIGYF2 SCAMP5 ALDH6A1 PSAP TCERG1 PAQR6 TTC28 CERS6 RTN1 NCS1 SNRNP200 NUCKS1 KIAA1143 GDI2 GABBR2 PSIP1 YPEL1 LRRC37A3 ANXA7 KLHL12 KIAA2013 WSB1 STOX2 CTNND1 PLEKHG1 PPP2R2C PPP3CA SSR1 FRY MRPL50 ALMS1 PLEKHH1 CAMK4 GATD3 EXOG KCNH7 CXCL9 CD68 TPD52L2 SMC3 CCDC122 ACSL3 ZNF780A LETM1 LUC7L2 ROCK1 SYNJ2BP-COX16 SFMBT2 TMT1A PCCB LMAN1 CAND2 ZNF721 UGCG CES2 DAZAP1 PIP4K2A EXOSC6 PDIA3 GPALPP1 GOLGA7B PARP6 MPHOSPH8 FGF14 ELP2 PHAX CSNK1G3 DSE LSAMP CIAO2B GPR37 ASPHD2 MAPRE1 AKT3 STRAP CNPPD1 LRRC7 C5orf22 TF STK39 RIMS3 ATP8A2 PPIA CELF1 MT2A ZNF529 CD47 FMN2 FAM110B VPS13B DNTTIP2 ZNG1A CCDC92 ZMIZ2 RBM39 PDXDC1 ZIM2 DCAF16 VHL SPRED1 NUDC CPE MGAT5 BMP2K DIP2B ABI2 GFOD2 ELF1 FMC1-LUC7L2 PLCL1 HMGA1 MTSS2 SEPTIN7 PPP1R9A SLC25A51 ZNF471 OTUD4 PDE4B AP1B1 PCDH9 GALNT13 EXOC3 FOXO3 AMD1 CDS2 CCNI2 GALNT2 NUDT16 IPO7 DDI2 DENND5B EEF1AKMT2 FSD1L ZNF445 KCNH1 PAQR3 NME9 BIRC6 TRIM9 AMER2 TANC2 GSR NOTCH2 SYNC MRAS HPS4 IQSEC3 AP3S2 QKI BOK DLG2 NPIPA7 LZIC GFOD1 MAP4K5 PRICKLE2 TMED10 WDR17 GTF2F1 TBCCD1 NBPF1 ANKAR DIP2C GCC2 CIPC SORBS1 PSPC1 ANKH MARCKSL1 HTD2 TPI1 GOLGA2 KCNN2 PSPN PSMB2 FBXO15 IPO5 TCP11L1 PAICS WBP4 SH3PXD2A SLC1A2 GPI MDH2 DNAJB14 SF3A3 PLEKHM3 STAU2 SRSF2 FBXO34 GPM6A APPBP2 ZNF710 KCNJ9 CHMP2A HIPK3 SPECC1 CHORDC1 PABPC1 HADHB ASTN2 MFSD6 SIK3 ZNF584 HERC2 ADGRB3 BLTP1 SLC4A4 CPEB3 CCNK POM121 MTPAP MRNIP KIF21B SMAD9 MTDH EIF4E VPS13A ACBD7 EPB41L1 PRPF8 CALM2 RORA TM6SF1 VEZF1 WDR7 RPL36AL USP5 RASA4 CUL7 UBE2R2 MRPS10 PLEKHA2 SRGAP2C SUN1 CNTN2 METTL2B RGPD1 NDUFA10 IFNAR1 RFTN1 MPRIP COA8 CFAP54 SPAG9 TEAD1 PKD1 COX20 RYK KIF5A NRXN1 HNRNPUL1 STARD5 CASP8AP2 SDHA SND1 CISD2 FAM168A BTF3L4 NYAP1 ZNF219 RASA4B CACNA1E PABPN1 PLXNB1 SEMA6D NIPSNAP1 SPTAN1 MORC3 SIRPA NRCAM RBM14 RBM7 EIF2B5 RIMS2 ANKRD40 BCL2L14 RPS23 INTS4 ZNF44 FSIP2 TAF1D CCNI KAZN KIAA0930 SNAPC3 PUM1 ORC6 SUZ12 ZMAT3 POLR1E DLST KLC4 ERBB4 NUS1 SPDYE1 PHF10 ARHGDIG RSRC1 TMEM45A NDUFC2-KCTD14 UBE2V1 PDPK1 NEDD4L MTA3 FER ARFGEF3 PABPC4 DGCR6 RAMAC ABR SEL1L RPL15 CRCP CAP1 UBE3A DPH7 NFASC EZH1 CDR2 IGIP INTS1 JMY ARPP21 ARL2BP RILPL1 MRPS16 CNP NEDD4 ATP5IF1 IRF2BPL TMX2 MAN1A2 N4BP2L2 RAB11FIP4 ABCC9 NCR3LG1 CD59 ANK2 ZNF783 REPS1 NUP98 TBL1XR1 ACOX1 ZNF440 EIF4A1 CFAP126 SLC43A2 NDUFC2 NCOA1 OTUD3 MANEAL UGT8 KIF1B CRTC1 LONRF2 PARP11 FLNB SBNO1 CLN8 NPIPA1 CIC ODF2L CXXC5 IFT70A MFN1 ANKRD36 THAP12 ZNF397 ESR2 RAPH1 DICER1 CLASP2 MAPK10 FRYL GNPNAT1 RING1 MED13L CYP46A1 ADGRL1 PPP4R2 KCNQ1 NUAK1 COX18 AGBL5 PRNP IPO13 SERINC1 FKBP3 PLGLB1 UBXN2B BCL2L2-PABPN1 ZNF207 ZNF638 HOMER2 RBM6 IGF2R STRN ATG4B HAPSTR1 NPEPPS HLA-F BLTP2 PTPN18 RGS11 TAOK1 NEGR1 CEP170B RGPD5 ZNF814 FTO PZP MCM4 ARMH4 SEPHS1 HLA-B VWA5B2 VKORC1L1 BBOF1 ACTA2 RPS16 CAMSAP1 RPP14 SLC9A4 ADCYAP1R1 TCF4 NAV1 ZNF875 FAM86B1 NOVA1 UBAC2 UFD1 UBLCP1 IFT88 CCNT1 MYORG AGGF1 PRR4 ZNF91 SRGAP2B CCZ1 ROBO2 LMTK2 KCNIP4 USP6 NELL2 SELENOT HOOK3 MCFD2 TAPBP NALF1 TNFRSF21 STAT1 DDX6 TERF1 PYGB SGIP1 GRIK2 GRIA2 BBS2 PDPR AGPAT4 STRC HDAC5 ISOC2 PLCH2 TNRC6B PTPRS GATAD2B SLC45A4 CALM1 AXDND1 PEG3 OGA TMBIM4 ITSN2 DOCK3 ITPK1 FRRS1L RBM26 NSG2 PDAP1 LARP4B TMED4 SNX1 YWHAE SH3GLB2 PINK1 PEX6 CNTN1 MAP3K7 DMXL1 DCUN1D2 TYW1 SMG5 CDH22 SAV1 ETFA DCTN4 TVP23C-CDRT4 HDLBP CPNE3 ZBTB10 C8orf33 PRKCI TMEM59 THY1 KIF3A RASSF4 BPTF CTDSPL RPL7L1 SACS PAPOLA GON4L GIPC2 CSPG5 RXRB AKR7L SAR1A STAG1 GOLM1 UBE2H RGS7BP CCDC6 ADAMTSL3 NKAIN2 CDK13 GTPBP6 NPIPB11 CCDC82 GSK3B ASCC3 DCAF8 KIF3B WNK2 WAC RAE1 SEC16A CKMT1A ZNF641 CTNNAL1 ZNF28 PA2G4 FZD3 SPRN LZTS3 MARK4 RBAK ANKRD10 C17orf75 MAP2K4 CHFR DCUN1D1 SELENOH SLC8A1 ZNF324B CCDC144A NSUN5 CGGBP1 LRRC41 USP4 METTL6 KCTD9 AKAP11 ADARB2 CLP1 TRAPPC9 POFUT3 PLEC ZNF106 UHRF2 ZNF468 TRIM69 SNRPD3 PHTF1 ZSCAN30 CACNA1D SQSTM1 SCN1B ARL17A BMS1 XPO1 AK4 PNISR NFX1 TBK1 MAPT R3HDM2 PTPRA TTC3 WASL SH3D19 ARMC8 SESN1 C2CD3 ATG16L1 RIMS1 GABRB3 DIRAS1 HIPK2 DNAJA1 PDE4DIP C1orf146 ATMIN INPP5E NPIPB4 ITSN1 MAPK8IP1 ANKRD36B KIDINS220 CERS4 TRIB2 PLEKHA5 FAHD2A TLK2 C12orf76 GBP5 GSN TAGLN2 NFIC SDCCAG8 PMS2 RWDD4 SULT1A3 FAM185A TMSB10 NDUFB5 WDR6 CLCC1 OGFR AHI1 NPB CREBZF ZNF608 HLA-E AEBP2 PRR36 PIK3CB HEXIM1 CDH10 MNAT1 SMAP2 DFFA ZCCHC14 NXPE3 THRAP3 SMARCA5 RNF138 RCN1 GOLGA3 RPL37 COX4I1 HTT TCEA1 RABL2B FRK GAREM1 RAB3GAP2 NUP153 FBRSL1 PILRB CELF2 CNTNAP3B LMTK3 NLGN2 BEST1 NEFM EIF4E3 SCGB2B2 SHANK2 OSGEPL1 MZT2B FBXL14 FAM228B TENT2 ETFB ATRNL1 PTEN STX1B CYFIP2 CLSTN1 RBMS1 EPN2 EDIL3 RBM14-RBM4 PCLO TOMM40 ZNF506 GIPC1 MATR3 ARHGEF12 NECAP1 DNM1 UFM1 RBM4 RBSN PCNX2 TMX4 ABCA5 ZNF704 CABP1 BMPR2 KIF21A NPIPB13 BLOC1S6 EPHB6 SHISA9 KBTBD6 LONP2 RGPD6 ATG10 ARF6 ELF2 ZNF655 PIGH EIF4B TULP4 CWC27 ZNF746 RYR2 SFXN5 BOD1L1 CYRIB SNRPN ZNF121 UNC80 SYT1 DESI1 GNAQ DMAC1 HYDIN ACOT2 GCSH ATP5MC1 CACNA1B H1-4 PRXL2A UBE2M
Column: NIHMS1534152-supplement-5.xlsx-ASE_ENSG-ba41_ctl
Caption: control groups providing further confidence in the reproducibility of these results (Fig. 3c and **Supplementary Table 3**)

Genes (1152): SH3D19 DNAJC5 UFD1 WASHC1 ANKRD36B CGGBP1 ANKRD18B PRKCI KCNAB1 PZP TMED4 MIMS2 PABPN1 SMAP2 ATG16L1 PPP3CA RGPD6 SPTAN1 SRGAP2B RIMS1 TUBB3 TAOK1 STAT1 SOCS5 CDK8 INTS1 SYNE1 TYW1 NUP153 PTOV1 AKAP11 EIF4A1 KCNAB2 RPRD1A ATF7 ZNF419 PCLO ELP2 POM121 AP1B1 BCL2L14 TMX2 KLC4 ANKAR EPN2 FBXO15 MTCH2 ADD3 CDK11A MYO1D UBAP1L NUTM2D PDPR FAM13B CLSTN1 NRCAM RGPD1 INO80E RORA ZDHHC2 SMARCA4 MAGI1 NUCKS1 ATRNL1 MTDH RABL2B GTF2F1 AHNAK2 PLEKHG1 CAMSAP1 INIP ANKRD36C LRRC37A UNC80 CCAR1 YTHDF3 TRIO DPY19L1 GRIK2 LSS MCFD2 ODF2L TPD52L2 PARP6 DGCR6 CLASP2 PCMTD2 FBXO17 MYT1L RNPC3 USP5 PEDS1-UBE2V1 CLCC1 GAREM1 NCR3LG1 STXBP5L SCD5 CACNA1B ZDHHC11B MTSS2 NEDD4 PPP2R2A SEZ6L2 RXRB ZNF286A GABBR2 STK39 ARL17A DUSP8 ETFA PDAP1 PKP4 MZT2B SBF1 CASP8AP2 LRRC37A3 ANXA7 CATSPER2 NBPF20 LPXN CHMP4A RRAGD KIAA1143 DESI1 SF3A3 ZSCAN32 MPRIP TMEM248 SCGB2B2 MAN1A2 SYNJ2BP-COX16 TERF1 TAF1D KANSL1 CPE CCSER1 SRSF2 TRPM7 PGM2L1 SULT1A3 ARPP21 RYR2 MAPRE1 HGSNAT NOTCH2 NEK4 PEDS1 VEZF1 NPEPPS TRA2A ZNF875 ASPA DPP6 NXPE3 ZNF91 CAMK4 ZNF609 RGS7BP GRIN2A CDC42BPA NKAIN2 TRIM69 GDI2 ZNF721 SLC39A5 SRRM4 GOSR1 HLA-B ZNF148 MGAT4A BMPR2 GSN TENT2 TRAK1 PILRB TENM4 MYH14 CRTC1 TLCD4 RPS29 NDUFB5 PTMA ZNF106 ATP1A2 HECA KBTBD6 ADARB1 HTT ASPH ELF2 ZNF397 ADGRB3 CCNI2 LONP2 EEF1AKMT2 EPB41L1 CYCS DMTF1 GARNL3 NPIPB11 RAB3GAP2 SAR1A SLC38A1 UPK3B SYT1 NUP50 FAM13C MKNK2 MRPL50 SMG1 ZNG1A ZNF44 FGF14 FAM110B PMS2 BRWD1 ARF6 DENND4A CAND1 SGTB ZNF746 KCNQ2 MIGA1 NUS1 NRXN3 ATXN7L3 DEFB109B CXCL9 KHNYN CADM1 PEX6 DCUN1D3 PCYOX1 VMA12 RHOBTB2 RGPD3 PIK3CB ABI2 ZBTB47 KLC1 GRK3 HPS4 NUDC CIPC ANKRD17 SLC35E2B PLEKHM1 STARD5 ZNF493 MED13L FER CBS CCSER2 TBK1 ANK2 UFM1 CCT7 EEF1D ZNF773 RGS11 POFUT3 FAM86B1 GOLM1 MAP6D1 HYDIN RPL32 SCN3A HDAC5 RBM6 GGA2 ARL17B ZNF140 DDI2 RERE DHDDS CACNA1A SMPD4 WDR33 PSAP IGF2R CPSF6 WNK2 CCDC6 ASTN2 LRP1B POLK ANXA11 STAU2 CLSTN2 BLZF1 REV3L CCNT1 ATP5MK SPATA22 WSB1 ZNF506 VPS13A FNTA NRAS FRK NPIPB13 TRMT9B OTUD4 HAPSTR1 SPCS3 DNAJA4 GTPBP6 DPP10 PEG3 CUL7 PNISR ZNF611 UNC79 ICMT TATDN3 RRAS2 TIA1 SMARCA2 ATG4B ANKS1B GLS ZNF708 AIDA SDCCAG8 NFE2L3 MYO6 AK5 ROCK1 BLTP1 TCAF1 VPS13B ORC6 TSGA10 COPS2 USP4 ZNF439 AKT3 ZNF823 INPP5E CHMP2A TBL1XR1 SACS MBTD1 AGGF1 IQSEC3 PLEC SNRPN H2AZ2 DNM1 SEPTIN7 NDUFC2-KCTD14 UBE2H DUSP3 PAK2 SLC6A7 PDE1A TVP23B ZDHHC11 SMC3 CHFR WSCD1 ALDH6A1 ZNF814 COA8 PPP2R2C ARMC8 STAT5A NOMO1 DST SLC25A27 MIPOL1 WARS2 MRPS16 N4BP2L2 PIP4K2A SLC45A4 UBQLN4 NPIPB4 MTCL2 EXOC3 RASA4B APC MORC3 KCND2 CD47 ESYT2 BOD1L1 RBM14 ATM SPATA31G1 YWHAB RPS3A PPM1F SOBP CPEB3 RBBP6 FDX1 RBSN C3orf62 CRYM EIF4E STK35 AGAP9 IGFBP7 TMEM186 NCS1 SEPTIN8 RSL1D1 RIMS2 ACOT11 CROCC ZCCHC2 RTN4R SDHAF4 CSNK1A1 WTAP RAE1 FBRSL1 ZNF780A PAX6 SMC5 CREBZF SFI1 NEGR1 SLC9B1 ZYG11B TNFAIP1 ACADSB UQCRC2 FAM120B ASCC3 AP3S2 RBM39 MSTO1 RASA1 UBE2R2 CDS2 ACTB SHPRH KIF27 ZNF100 SPATS2L CAND2 PACS2 RBBP4 FLNB TLDC2 THRAP3 ZNF280D SSR3 MXD1 NPTXR PHF10 RBMS1 SLC24A1 CAMK2B KAZN NPIPB2 ATP5MC3 ZNF322 ZNF471 RNF146 ARFGEF3 SPECC1 FRA10AC1 WDR7 SMAD9 CCZ1 CRCP RPS23 CAP1 GPC1 MON2 RAB11FIP4 BBS2 BCL2L2-PABPN1 SERINC4 INTS4 ATP5MC1 ZNF592 BMS1 ZFP14 NEDD4L CDK13 PDCD7 C5orf22 ZNF638 DMXL1 C2orf42 BACE1 DAGLB VKORC1L1 CD68 HOMER2 GRID2 TEAD1 KCNH1 NEBL PLEKHH1 RANBP3 SGSM2 RBM14-RBM4 IFNAR1 PLA2G4B VPS13C CNBP ANKRD40 PHKG2 SEPHS1 OGA ATG10 THAP12 DNAJA1 ZNF254 DGKG DENND1A BLCAP ANKRD65 FKBP1A SMG5 ZNF587B MFN1 NDUFC2 BIRC6 CCDC126 PTPN4 ZNF783 CERS6 MRPL48 CACNB4 NRXN1 LSAMP ECHDC2 CYRIB RRP7A HDDC2 TMT1A FBXO11 CEP78 ADGRL3 RALGAPA1 PHF14 SLC1A2 DCAF8 KPNB1 SARM1 PIK3R3 SCN1B TM9SF1 OSGEPL1 USP15 SNN FAM185A LIN7C CMSS1 PITPNM3 LETM1 LZIC ERBB4 CHD2 ETF1 GSR TMEM230 COQ10B SH3GL2 TRMT5 RBL2 NOVA1 DFFA RGL4 MTCL1 RAMAC EXPH5 SDHA LIPA EIF4A2 SNAPC3 TRIB2 PTPRS NAP1L1 SORBS1 FAM219A SEMA4D DAZAP1 RNF138 ZSCAN30 PAQR3 CWC27 ZNF43 NSUN5 YIPF4 SP1 POMT1 ECPAS CREBBP ANKH P4HA3 CKMT1B ACOX1 TNRC6B CTNNA2 NFIX NPIPA7 KCNJ3 NAB1 ZNF181 SLC39A7 ZNF445 MORF4L1 GOLGA8B SLC35F5 GRIA2 CKMT1A FOXO3 KIAA1328 FRG1 GOLGA8A NBPF1 ABCF1 DMAC1 XPO1 MNAT1 SFMBT2 SCG3 ETFB CDH12 MAPKBP1 MOAP1 SLIT3 RPL37 CPNE6 APP DNAJB14 HADHB EIF2B5 ACOT13 ABHD17A SKP1 SEPTIN4 ADAMTSL3 CPD MBNL2 PVRIG WDR6 TCEA1 RCN1 FMO5 SPOCK1 ATP8A2 AK4 CCND2 MFSD6 HMGN2 JARID2 GALNT13 SPHKAP ATF7-NPFF SNAP25 NFAT5 NBR1 TTC28 POGZ NDRG4 LRRC37A2 HIPK3 STX6 RPL36AL CYFIP2 FAM135A ATP5F1A THOC5 SARNP KCTD9 BBOF1 CCDC88A ANK3 DNAJC9 ZNF529 STAU1 RUNX1T1 PCCB C8orf33 ANP32A RTF2 PINK1 TLK2 ARL2BP YWHAE PRRC2C STRC TMBIM4 YAF2 OSBPL8 MCM4 PYGB SETD9 GTF2H2C NDUFA10 SRP9 JMJD1C RAD51 HIRIP3 PDPK1 UBXN2B PDE5A MPHOSPH8 SCAMP5 MKRN1 TUBG1 RIMS3 H2BC18 FRYL MCRIP1 DLGAP1 C1D CXXC5 NME9 MXRA7 FAABTP FRRS1L SARS2 ISOC2 CNPPD1 ABLIM1 MRPS30 PARP8 AGBL5 AKR7L SPEN KIF1B GLCE PPME1 ZBTB10 NUDT16 ZNF33A SUN1 COG3 KAT2A RINL DMGDH RBM4 MYO18A NPIPA8 AXDND1 ZNF37A HSD17B1 KCNA1 RPL24 MRPS22 RETREG2 PHC3 TK2 TRIM9 KCNIP4 ZMYM4 SYNM EZH1 ALMS1 AAMDC SNRPD3 ASH1L BMP2K FOXN2 DCUN1D2 SRGAP2C PDE4DIP FTL ATP5IF1 CCNI CNTN1 PHYHIPL UBE2D3 RPH3A MRPS10 KLHL3 MAP7 FRY TULP4 MARCHF6 CTNNBIP1 GFPT1 STX1B SYT15 FN3KRP OPCML ANKRD28 OTUD3 E2F6 TXNRD1 AHNAK PA2G4 BLOC1S6 SAMHD1 ZNF710 ENSA ATMIN TBCB CDR2 APOL4 GCC2 MAP3K7 EIF4B KIDINS220 NLGN1 KIF21A GPI ZNF121 ESR2 UQCRB NFIC HIVEP1 MGAT5 FAHD2B PRR4 LONRF2 PRR36 INPP4A NFIA PDXDC1 JMY METTL2A RNF4 GRK4 CADM2 PAPOLA LRRC37B C1orf146 IRF2BPL CDK11B ZNF736 UBC RGPD5 ID4 ZNF704 XRN1 RTN1 SRSF6 CTDSPL ZNF141 IRGQ SKIC8 MINK1 PDE10A TUNAR LRRC41 DOCK3 ZNF219 PIGH KIAA1958 ASPHD2 MFSD11 UPF3A MT2A TMEM45A HP1BP3 SELENOH RALYL NASP CALM2 ZNF33B ZNF600 PPP1R16B ERCC3 ZNF718 GNPNAT1 ZNF433 NALF1 COMMD4 FAM228B STAMBPL1 PSMD12 RBM15 ZFP36L1 NPIPA5 ABR FKBP3 KIF3A UBE2D2 UBE2V1 NFASC WDPCP TCF4 RSKR DPY19L2 CIAO2B SMIM14 PSMB2 C11orf65 SPTLC1 TNPO1 CCDC66 CELF1 MYORG CADPS ZC3H6 DICER1 ZNF337 PRKCA GCNT7 SEMA6D RBM4B FGFR1 FAM133B HERC1 TOLLIP METTL2B SYNC DIPK2A ZNF578 EIF2AK2 FASTK SNRNP27 OSTC TLCD4-RWDD3 CFAP54 GBP5 FBXL2 SFXN1 CCDC136 WBP4 UBE2M GPATCH8 FSIP2 GIGYF2 ACSL6 MARK4 DLG2 PHTF1 PHACTR3 ZNF468 CFAP126 ZCCHC14 ZNF28 MLLT3 UBE3A FAM193B TAPBP PKD1 STAG3 PRNP CISD2 TCERG1 NADSYN1 FAM168A SUZ12 ZNF587 MAN2B2 NABP2 DDX19A HIPK2 ERI2 ANKRD10 CADM3 JMJD7-PLA2G4B FAM107A IPO7 GFOD2 KCNQ1 ATP2B1 GRIA4 SAMD12 HNRNPU STRBP ZXDC IFIT3 SKI PLEKHM3 C2CD3 ROBO2 MAP4K5 ATP9B GOLGA8S PRSS51 CALM1 FAHD2A H1-4 NPIPB5 DYNC1I1 NPTX1 TMX4 ZNF709 SHISA9 TRAPPC9 CADPS2 RAPH1 SLC24A2 PABPC1 DNAJC6 CCDC25 SLC44A1 LAMTOR3 ZNF83 RSRC2 ITSN1 SLC9A4 CCDC92 CDH22 MYO3B GPM6A RIF1 CERK POLR1E ELF1 NKTR PARP11 PLXNB2 PHC1 SLC25A51 LRP6 RBAK PSPC1 ZBTB11 QKI ZNF655 ABAT PTEN RGS7 OXR1 UHRF2 RCC2 SIRT2 IPPK IARS1 DCTN4 HMGA1 ATP9A SPAG9 PAQR6 CCDC144A CTNND1 ZNF701 PPP4R2 NIPSNAP1 NPIPA9 PDIA3 XPOT CCDC122 C6orf89 ZC3H3 DLST SAMD4A TTLL7 KCNJ9 CTNNAL1 NUP98 HNRNPL PRKAR1B VPS53 CFLAR TTC3 BPTF COPA DNAJA2 HYCC2 SEL1L ZNRF2 PHRF1 BTBD3 ARHGAP21 FNBP1 MZT2A PDE4B ZMIZ2 PTPRN2 DPH7 TOM1L2 SUDS3 DENR RPL15 HNRNPUL1 KANSL1L HERC2 GATD3 RBM7 SMARCA5 YES1 DENND5B FSD1L HOOK3 RELN PPP1R14B ZNF320 ADCYAP1R1 ANKRD36 DGCR2 RING1 FBXO34 PLGLB1 KLHL12 COX20 HERPUD2 KHDC1 ENTPD1 LZTS3 SON RPL7L1 PRPF40A NUDT3 USP6 CD59 NKIRAS1 SH3PXD2A SND1 RYK KLF6 ARL4A SNX1 AMER2 IFT122 HECW1 PRDM4 CES2 RWDD4 SPG7 TNRC6A DONSON AKNAD1 SNRNP200 NCOA6 SERF2 RBM26 S100B ZSCAN18 CSNK1G3 PSPN KIAA2013 R3HDM2 PLXNB1 VWA5B2 PATJ STMN3 DDX17 SYNE2 ZNF417 BOK ZIM2 RBFOX1 ZNF135 PHAX ARHGDIG TIAM1 SLC4A4 MIER3 GCSH POU6F1 STRAP KCNIP2 DCUN1D1 VHL ACTA2 MCU HLA-F
Column: NIHMS1534152-supplement-5.xlsx-ASE_ENSG-ver_ctl
Caption: control groups providing further confidence in the reproducibility of these results (Fig. 3c and **Supplementary Table 3**)

Paper: PMC6750256 (part 1 of 11)
